Paper: PMC7468443 (part 6 of 6)
Gene lists read by software from the paper's tables and supplementary files (Rummagene). Names were converted to human gene symbols, whatever the organism studied; row order is not kept.

Column: Data_Sheet_5.xlsx-PolyIC_6h_over_LPS_6h-Unnamed_7
Caption: aim of identifying genes specifically induced by LPS versus Poly (I:C), and vice versa (**Supplementary File S5**)  Click here for additional data file
Genes (220): CEMIP2 SLC10A4 PNPLA8 FAM20A ADORA2A RASGRP1 SNAPC1 FAIM KLF3 SLC1A2 PKIB CBFA2T3 AHCTF1 S100A2 BTK IRS2 CCL2 CDC42EP2 EHBP1L1 INHBB LOXL3 SOX4 ATP1B1 TRIM36 PPBP EBI3 FOSL2 C11orf96 VDR CXCL2 IL1RAP NTN4 F3 ZNF703 ARSG VEGFA SLCO4A1 IRAK3 CCL22 HTR7 LFNG STAC2 PTGS2 CSF2 TEK ATP6V0A4 PTK7 METRNL NFIL3 TTYH2 CAPN2 CCL20 IER3 HILPDA IL27RA CHST15 CSF3 ACSL1 GFPT2 IL1A ZNF827 RGCC SERPINB2 SLC24A4 PGM2 TPMT ADGRG3 CCL3L1 ANXA4 ARHGAP25 GAB3 GPR31 DAPP1 SH2D1B ITGB1 GPR160 ERRFI1 HMGN5 PRNP RFLNA MSH2 ADORA3 PLAUR PNP CD72 MMP2 SOWAHA IRAK2 FGD1 RGL1 SMOX ZNF648 GLIS1 NRROS IGSF3 MTURN CXCL11 IL1B PTPRO CXCL8 EFL1 GPR132 RAI14 BATF3 TNFAIP6 NEK6 TMEM120B PIM2 SLC16A6 IL12B RHOQ IL27 LIPG GPR84 GPRC5A CYP1A1 GFOD1 CALD1 CHD9 FOSL1 FCAR AMOT SLC4A7 GPR18 FAM177A1 SLC11A2 GNA15 SLC40A1 PDGFB CEMIP ABCC1 FFAR2 SLC27A1 GGA2 PRKCE STAT5A CXCR4 TNFRSF21 TIMD4 MCTP2 PLA2G2D TNFSF15 PCK2 PTGES PLXNA1 CMKLR1 SOCS3 FBXO33 SESN3 ZC3H12A CDCP1 NT5DC2 TNIP3 PPP3CC IL23A ABCG1 NT5C USP43 TMEM144 P2RY13 SDC3 MPZL1 ITGB8 ARC FMNL3 ARHGAP22 CFAP74 TMEM151B NR3C2 SEMA4A SLC7A5 TPST2 SAMSN1 SLC66A1 MGAT5 TNFAIP2 TGM3 RAB7B SERPINB7 PLK3 FSTL1 LRRC8D CHI3L2 SLC7A11 MILR1 PFKFB3 TNFRSF6B INHBA OSM NFKBIZ GJA1 IFNLR1 MFSD2A NFKB2 OSBPL3 WNT9A UPP1 SEMA3C GALC ADAP2 HBEGF SYT6 MAMLD1 MAST4 MAP2K5 TMEM131L NFKBID PXYLP1 SYN1 PAPSS2 PALMD DUOXA2 SQLE HMMR CD14 ARG2 GAS7 LGR4 AGPS THBD

Column: Data_Sheet_5.xlsx-LPS_2h_over_6h-Unnamed_7
Caption: aim of identifying genes specifically induced by LPS versus Poly (I:C), and vice versa (**Supplementary File S5**)  Click here for additional data file
Genes (992): SNX30 AMOT SH3PXD2B NOL10 SLCO4A1 DNMT1 GPR84 COTL1 FRYL MPP1 MB21D2 GTF2H4 ATXN7L3 TOR1B DROSHA NAAA MBOAT1 NBEAL2 IDO1 SLC19A1 PARP2 KEAP1 UBA7 ADAP1 NOL4L SPIN1 PXK CD37 PIK3IP1 ARL6IP5 SIPA1 PRRG4 PTPRJ HACD4 ASCC1 PABPC4 KIF27 MSL1 ATP8B4 SDHB RNASEL SGPP1 SGK1 TM6SF1 PDE7B CENPH RNF24 MAGI3 AP1G2 AP1S1 TYRO3 RBMS2 SNX24 SFMBT2 FEM1C ABHD12 ZNF143 CAMK2D SLC16A6 KHNYN SUCO ZCCHC2 SLC45A4 ZUP1 GMFG ANKRD66 BAG2 RAB23 PHF21A CLPP PML ZNF703 ZBTB42 PDE4A CCL11 MAP3K7 TRIM26 RUBCN TMEM52B C9orf85 KLHL28 PWWP2B PALB2 CASP9 C19orf38 PNPT1 MYBPC3 AKAP7 CAMK2G KLF4 KHDC4 PARN HSH2D FPGT ADGRG6 PREP IRF7 LMAN2L TNFSF12 ADGRE3 MTRES1 ECT2 PDE7A FCHO1 MTNAP1 TLR8 DCXR HCN2 TNFAIP8 DSTYK HYAL1 SAG MIMS2 STAT2 SLC38A12 IMPA2 SLX4 TRIM5 EEIG2 ARV1 RFTN2 DUOXA2 DNAI7 PRPF39 TMEM50B PSMF1 MAX NR1H3 RFX2 CCDC191 ATP6V0A4 IPO13 TCTA TESK2 PDK2 CLN6 CDKN2C ZNF648 PARVG CLPX MED25 SETDB2 AGBL2 SPSB1 CASZ1 ABTB2 SULF2 RASA1 EPS8 UBTD2 TOP3A THAP1 FAT1 C5orf24 NUB1 TTF2 SLC19A2 FUT8 EPHX3 RYBP NKIRAS1 CNR2 TDRD7 NIPSNAP2 SLC25A19 RPAP3 AXL DDX60 RFX5 PLAC9 BRWD3 PARP12 RAB39A DENND1A C19orf47 NAMPT ARHGEF25 ZNF584 BCORL1 ARHGAP9 PPP2R2A ICAM5 TFRC ADCY5 PABIR2 USF1 TCEAL1 SC5D RBL2 ABHD6 OXLD1 FYCO1 SAMD4A CLMP SMPDL3A ZFP36L1 PRKAG2 FMO5 SLC25A28 SSH2 GPR34 ENPP1 AHR SETDB1 ZFYVE26 RBM12B FAM20A MOV10 EVL GSTK1 C1S SGMS2 FAM149A KDM3A CCR1 EBI3 ATP13A2 RAC3 ST3GAL3 PRIMPOL ANKRD28 SH2B1 KDSR ARHGEF3 ACBD3 CCDC87 HARBI1 SLC46A3 NMI TMEM150B SMARCAD1 MIOS SGCB STX17 TMED8 SOCS7 MTAP USP31 PRRT4 ALG5 TRAPPC3L CENPU SCIMP FMR1 TYMS TMEM115 SOCS5 WDR7 HSPB6 ERGIC1 NR3C2 BAK1 TXNRD1 ZNF638 PPP1R37 TNF CCDC126 BPNT2 NRM GTPBP1 PIK3CA B4GALNT1 SLC25A22 ELOVL5 C1orf216 RNF213 SHTN1 C16orf54 SLC16A14 PHF23 PARP11 CLIC3 DUSP1 ARHGAP25 INHBB LRRC14 ZNF316 ANKH EHD1 ZC3H4 SLC35G1 CCDC81 SMARCA2 RAP1GAP2 JMJD6 BLTP1 KLHL13 PKIA UPP1 PRRG1 SETX INHBA CCDC51 ISG20 TIMP2 IFT27 DOK6 CD163 LARP1B MATK MR1 SIRT5 CYP27B1 IVNS1ABP PLA2G2D PTPN6 PTGES2 TIA1 GBE1 TPD52L1 ASB13 CEBPE TNFSF8 LYSMD1 HADH TMCC1 FAM53B NCK2 TTLL12 STRN MTRFR RNASEH2B STX7 NAIF1 MYCL HDAC9 VMA22 DYM TOB1 NFXL1 PARP9 TUBA8 UBE2L6 ETV7 RREB1 MISP3 STRIP2 TMEM268 INSR PEX11A EGR3 CAPRIN1 NENF CYBRD1 MADD KCNN4 NCOA1 RNF103 DZIP1L KRAS TMEM131L ABCG1 CHI3L2 ZBTB48 ITSN1 CEP152 IRF5 WARS1 NIT2 OGFR ZBTB11 HPS3 ASS1 FANCF ATAD1 GMPR UNC93B1 OTULINL NDUFAF2 CHRM3 FBXL19 UBASH3B COG3 MIS18BP1 MYO10 ZNF618 EHBP1 HELQ NRIP1 STARD3 PEX26 TRIM8 CCM2L RASGRP2 BHLHE41 ITGB5 SAP30L TTC13 GPCPD1 ATAD2 RUNX3 SFXN5 CNPY3 SECISBP2 HES7 PLA2G7 ENOSF1 PMP22 MTFP1 RANBP17 MAP7D2 MALT1 SLC12A9 FLOT2 AMER2 KIAA0513 LPXN SCRN2 NEIL1 ERG28 CHMP7 IQGAP2 RASAL2 ZNF280B TENT2 CCDC117 COLGALT1 PELP1 PIM3 SYNE2 VKORC1 EMC9 ABHD4 CD302 PLEKHG6 DNAJC13 SEPTIN11 RGS2 CFL2 SELENOP FOSL2 WDR93 LYPLAL1 SMAD6 CMTR2 GPR88 RASSF7 SRGAP1 CHST15 LMBR1L BCAS3 IFNA1 VPS37C ZYX HMCES EVI2B GLUD1 CMBL TMEM97 BAG3 CRY1 LNPEP GLCE PHACTR2 HDGF PLAC8 TMEM238 CEP162 DUS2 TNFSF9 GTPBP2 BMAL1 CCL2 HHEX CARMIL1 GPR19 TREM2 SPTBN1 KDM1B FGD4 ADAMTS6 PYCR3 ANKFY1 DISP1 GPR132 SENP7 S100A10 ANKRD52 MACO1 TST S100A11 ZFHX3 CASP8AP2 ORC5 TAOK2 ATP23 CSRP1 ZMIZ1 IKZF2 ALAD PLCD1 TRIM25 BAHCC1 NAGLU RNF125 BIRC3 GDAP2 PRKDC DNMBP ELMO1 ADAR CGAS CLDN12 SLCO2B1 FGFR1OP2 CAPN3 IFT25 DAXX PPIF ZNF804A DNAJB9 LIMK1 ARHGAP23 SUPT3H PLCL1 PDGFC NBN IFI44L FUNDC1 PDIK1L BCAR3 DENND6A CNP MARVELD1 FABP3 ZSCAN2 CRYBG1 CDC42BPA ACKR4 MAPK14 OTUD7B RASSF2 GPR146 POLD2 DDAH2 HPCAL1 SAMD8 FYTTD1 PLEKHH1 HLX STEAP3 PAM CASP6 UBAP2 AGPAT2 ASB4 THBS1 PBRM1 ALDH7A1 ANKRD22 SEPTIN6 SLC26A9 TCF19 MASP1 EXTL3 CCDC14 FURIN PLEKHA7 GRK5 INPP5D CLSTN3 BTK ISOC1 TGFBR2 CCDC170 C3orf70 IL7R CNIH4 PDCD1LG2 CYB5A ACAA2 CDCP1 APBB1IP TEC DNAJC28 TNFAIP1 ITGA4 FEN1 IFNB1 GYG1 GLTP REV3L ABCC1 LIN52 SLA HIRA C1QTNF2 FOCAD SPAG1 CASP3 SNX16 SLC41A2 TBC1D8 PDXP PPARD TMEM254 MBOAT7 INTS2 HYLS1 DPY19L3 PHC1 SFXN3 SLC35A5 TGM3 LRIF1 RND1 SEMA3C KIAA0753 DUSP6 PHF13 TMEM150A FBXO39 ABCG2 MAD2L2 MAD2L1BP RMI1 DNAJB1 SCARB1 GNB4 P2RY1 DOCK7 C1R SLC27A1 CTF1 ARF5 ZFHX2 AGFG2 CYP4V2 SLC16A7 LRRC42 OSBP SASH1 FAM20C EPSTI1 SLC22A3 TBC1D22B EPB41L3 ATF7IP2 WDR25 P2RY13 IP6K1 DDI2 ADORA2A CASS4 COLEC12 SLC1A3 PPP1R14B ARHGEF11 ATIC TRIM56 TAP1 PRKCE MX2 ABHD14B ZBP1 ERRFI1 DUSP16 SGK3 ELF4 MAP4K2 R3HDM1 TOR3A RNF114 ALDH2 ZNF292 KAT2B NLRX1 LGALS8 MAFF HSPA1L RSAD2 WAS TP53BP1 CORO1C HAAO ESRP1 RIT1 TRAF2 CD80 FICD TPM1 B3GNT7 NFKBID MESP2 EIF2B3 SSC5D VASH1 TNFRSF21 SIRPB2 ZDHHC18 THRB ZBTB1 RPS27L COL14A1 TRAFD1 ELL2 PFN1 CRTAP ARHGEF16 DTX3L FOXS1 OASL SUDS3 SFXN1 KDM2A CEP44 IRF8 HMOX2 CASP8 CUL7 KIAA0232 MDN1 IRF2BP1 CEP97 CA5B EGLN2 MYO1F GPR31 KDELR3 H1-0 ZNF322 MFSD2A GPBAR1 SLC25A34 PAOX SAMHD1 AP1S3 RASGRP1 CYFIP2 PPP3CC FAF1 VPS54 PTGES STK35 BMPR1A JCAD TENT4B FGFRL1 TRMT1L SCMH1 ADRB2 FNDC3A RAB3GAP1 JADE2 OLFM1 ASPH MNT FSTL1 EED ANKMY2 INPP4A GCLM P2RY11 SMAD9 HHLA2 ZBTB39 IGSF3 SH3GLB2 VPS13C HNMT PRR5L LMO4 SERTAD3 TESC ZNF318 SLC29A1 TMEM151B PSD3 H1-3 OXCT1 LMLN KRT23 ASAP3 SLC35D1 CIP2A CALHM6 ERCC5 TPST2 SPTLC2 LPCAT4 OLR1 ACSS2 USP15 SDC4 PLXNC1 FBXO7 SPIRE1 DNAI3 SLF2 PHLDB1 MARCO CHCHD10 IRAK2 TIGAR ZFAND2A DPH5 NUP153 STARD3NL RGS19 NECTIN2 VXN ANKRD54 BRCA1 TUBD1 CYP7A1 RADIL ZNF639 LGR4 ZFAND2B FAM120C DISC1 RRAGC NDUFS3 MPDZ PHIP KLF7 MERTK FAM76A PTPN13 TAOK3 USP18 SLC38A2 PRDM1 HR CMTR1 L3HYPDH CEPT1 ZSCAN20 TCHP SYNGR2 SLC27A6 ZSWIM3 PLAU NGLY1 ZDHHC20 ACCS C1QL2 FBXO48 PFAS COG5 SLC25A24 DOCK10 TLK2 TRIP10 TMEM145 HMGXB4 GIMAP8 ZDHHC14 BIN2 GLIPR2 NXPE3 CUL2 STRADA PLXNA1 RARRES1 CCDC6 ZCWPW1 CRLF3 PHLDA1 CAMKK1 ZC3H12D SLC25A40 DEDD2 TMEM223 MCCC2 TAB2 SMCHD1 NT5DC1 KBTBD4 DOCK2 TTYH1 NRP2 TXNDC16 PAG1 ZNF668 PLSCR3 PREB FGR NEURL4 ZNF598 TCF20 DHCR24 F3 ESD ZNF710 ZNF613 FAM114A2 JPH4 PCBD1 CRYBG3 CAB39L NISCH STK38L TSPAN13 CIDEB NSD3 PURG CDHR4 ANKRD39 GCK SLC36A4 USP25 SLC22A15 LRP8 TSPYL5 RBM4 SH2D3C STAT1 RRAS COXFA4L3 ZBED1 ETNK1 SIGMAR1 NTN4 ST6GAL1 TRIM14 RAMP2 MTHFD1 FBXO9 BDH1 EHD4 DYRK1B ZNF891 FBXL14 FAM111B BEND7 PRKAR2A NTHL1 LIPG PON2 SLC25A4 C5AR1 PADI2 NLRP3 SLC25A13 MARCHF5 GYG2 ADA RRP1B VCAM1 SLX4IP C5orf22 PITPNC1 FAM89A RELL1 MCRIP2 NAA30 SMAGP BID MMS22L DNAJC16 GPR82 RRBP1 MMP28 MAP3K5 GBP2 CHPT1 TSPAN2 ZDHHC8 CFAP126 FRMD3 LANCL1 WDR76 SHQ1 RIC1 SERPINB10 C2CD3 FXR2 CFAP184 EMCN FAM76B P2RX7 CEBPD SHFL NLRC5 PAN2 RNPEP NSMF SLC37A2 TRIO TXNIP RGL1 MGAT3 LEPROT GNAT3 CD52 MAP3K8 KLHDC8B ZNF574 ENTPD7 ARHGDIB LMNB1

Column: Data_Sheet_5.xlsx-PolyIC_2h_over_6h-Unnamed_7
Caption: aim of identifying genes specifically induced by LPS versus Poly (I:C), and vice versa (**Supplementary File S5**)  Click here for additional data file
Genes (596): EPSTI1 PRIMPOL CCL11 ITSN1 RRAS FADD MCCC2 HSPH1 SOCS1 PELP1 RANBP17 AMER2 RNF103 RRAGC TPM1 BRCA1 TPD52L1 CEP152 PELO USP25 ATP13A2 OASL IL1B NLRC5 RASA3 PHACTR2 SSH2 SLC16A1 DESI2 PPP1R3C JADE2 CD101 CHRM3 CD69 PALD1 RBMS2 CASP8AP2 SEPTIN11 DNAJB1 MNT FFAR2 TTF2 MICAL1 EREG SIGLEC1 MAPK14 BIN2 ANKRD22 CLP1 CEPT1 ASB13 SFXN5 ARC RNF125 PRDM1 FAM20C INPP4A ADRB2 FGFRL1 SLC25A22 UBASH3B FAM89A SDC4 HECTD4 EHD4 IPO13 RFTN2 SLC46A3 INSR HYAL1 AREG PLCD1 PLXDC1 FOSB VDR C5AR1 SIRPB2 FGR ABHD4 L3HYPDH ADGRE3 BCR ZNF768 FBXO48 VXN TIPARP TMEM268 OLFM1 EPS8 AP1G2 ATP1B1 KIF27 GBP2 DNAJC28 TMEM97 PITPNC1 ZNF503 GTPBP2 SMCHD1 DISC1 ZSWIM4 TIGAR OTULINL SLC22A3 ERRFI1 EPHB3 DLEC1 IRF7 SLC25A34 KYNU FOS CCDC6 C16orf54 ZNF668 C2CD3 BLTP1 PYGL EVL RGL1 SLC25A4 IL6 KIAA0753 GLCE ETV7 SPAG1 ACAA2 CPEB2 GPR84 IGFBP4 EHBP1 ADA RYBP ASS1 UNC93B1 HAAO TMEM17 HHEX SLC25A19 SLA RALGAPA2 TASL C3orf70 GPR160 RAPGEF2 WDR93 CD83 ARHGEF3 DDX27 EXTL3 SHQ1 ZDHHC14 COLEC12 SLC25A40 LYSMD1 HR SH2D1B SFXN1 NCK2 CUL7 MTRFR DNAI7 DROSHA ANKMY2 ALDH1L2 CNIH4 ANKRD66 CCDC126 ARHGAP17 PHLDB1 ZNF613 BHLHE41 NMI SLC17A5 SLC16A6 BAG3 PLSCR3 ZFP90 CASS4 NOL10 ADAP1 PLXNC1 HMGB2 CD80 SNX24 CASZ1 SGCB PTGS2 IRF5 NLN PRCP FUOM PMP22 IFNA1 DDIT3 SYNE2 C19orf38 COL14A1 ARX CEMIP UBTD2 DZIP1L CYBRD1 CEP97 ZFP36L2 LIN52 TESC ZNF227 NKIRAS1 LMBR1L PIGN RASSF2 COTL1 NRIP1 APBB1IP CALHM6 TCHP RUBCNL MOCOS OGFR ZNF383 MDN1 ATG4A ATAD1 DOCK4 TMEM154 SARM1 SLC16A7 KIFC3 EED LIMK1 DUSP1 MSL2 SPIN1 ARL5B PAM CRADD SLC45A4 MIMS2 IRF8 DTNBP1 MAP4K2 SLC40A1 PLEKHH1 MAFF PRNP ARSG CD163 MARCO RFX2 PELI1 MAN1C1 COLGALT1 ATG7 RAB39A COG3 TNFSF12 PPP1R15A CORO1C TCF7L1 JPH4 INPP5D FAIM EHD1 ZNF514 RNF114 NCOA1 EEIG2 FAM149A CCM2L ISOC1 PTGR1 C1S RETREG1 SERPINB10 PDHB SGMS2 HECW2 ALDH7A1 PDIK1L BIRC3 MMP28 ADCK1 B3GNT5 HHLA2 FEM1C TNFSF8 TXNDC16 B3GNT7 AP1S3 TRIM14 ELL2 LCORL ACACA SHTN1 ANKH ZNF182 SLCO2B1 FAM107A ZBTB3 SPSB1 SUCO BPNT2 NLE1 UAP1 ASAP3 PLK2 PPP1R14B TBC1D22B LPAR6 SLCO4A1 RIC1 SH3PXD2B ABCD4 CCDC107 PAOX ZDHHC20 PDK2 GPD2 UTP20 SLC35D1 NLRP3 HMOX1 ZNF322 COX7A1 ASB4 TMEM145 HMMR TTC13 SETDB2 CFAP184 CHPT1 SLX4IP FBXO32 C1QL2 POFUT1 DENND1A LMNB1 ZC3H12D IGSF8 CYP7A1 CTC1 PHLDA2 ARHGAP15 HES7 PRR5L LRRC14 NLRX1 NUDT18 NACC2 OLR1 GMPR MATK CEBPD TUBD1 ADGRG6 ATF7IP2 ZUP1 IL15 SPIRE1 HNMT FNDC3A ISG20 THBS1 PHF13 NOL4L TNF JUP SMPDL3A PAG1 TESK2 TNFAIP8 GIMAP8 RAPGEF5 MTAP PRAM1 AXL IL27 C11orf96 MEGF9 RSBN1L CUL2 HACD4 PPARD VPS37C SGPP1 ATP2A2 EVI5 KLHL13 DPY19L3 TLK2 CSF3 EMC9 HLX ENPP1 ELMO1 CCL3L1 RUBCN AFF4 MREG TPST2 LARP1B ERG28 ZNF618 GPCPD1 STARD3NL GPR34 NUP153 ICAM5 INHBA RIT1 CYP4V2 PHF21A SGK1 NAAA MFSD2A FUNDC1 ZNF461 BAG2 PLAUR NFXL1 ST3GAL3 ZNF638 EPHX3 ZBTB39 IL4I1 ACBD3 EVI2B PLEKHA7 FOCAD PXK HARBI1 DAB2 TUBA8 F3 HIRA ABHD6 MR1 PRRG1 EXT1 MBOAT1 CDC42BPA RNF213 OSBPL1A SSBP4 TMEM223 EIF2B3 SDHB DNMBP KLHDC8B KIAA0513 RFX5 NSD3 RPS6KA5 BCL3 RBM12B IP6K1 SH3BGRL2 MAP3K5 RNF149 LMAN2L CEBPB RAB23 CAPN3 AHR ZNF175 IFNB1 CTPS1 PPP2R2A FBXO7 IVNS1ABP NEO1 SLC4A7 WDR76 CEP162 KLF4 RGS2 PEX11A ARHGAP18 BAZ2A MYO1F GDAP2 TAB2 PSD3 DOCK10 BBX NRP2 SC5D BAHCC1 R3HDM1 SMAD9 STRIP2 DTX2 NUPR1 PRKAR2A PABPC4 ZBTB1 GYG1 DEDD2 PIM3 SBF2 SLC27A6 PLAU RGS19 FAM76B PTPN13 FGF11 ITGA4 ZCCHC2 CCDC191 SLC35A5 PLCL1 SMAD6 GPR82 ADCY5 PHLDA1 HSPA1L LRIF1 MACIR PARVG EMCN GK5 TSPAN13 TICAM1 PDGFC ABL2 ZNF436 SLC26A9 SLC19A2 RGCC TFRC TRAM2 RASAL2 FBXO33 DYM USF1 E2F2 RFLNA TM6SF1 PSMF1 STX17 MAX RND3 TSPYL5 RNASEH2B PFKFB3 RGS4 CAMK2D CITED2 ARL6IP5 TMEM120B EGR3 SAG GTPBP1 DUSP16 SLC11A1 SWSAP1 DAPP1 HBEGF SERTAD3 SAMHD1 PDE4A B4GALNT1 SFXN3 RND1 NR4A2 MAD2L2 MCF2L DOK6 PPP1R37 IL23A SPTBN1 NXPE3 DENND1C TRAFD1 RILPL2 ZNF143 KDM2A PLAC8 CIP2A CLDN12 GBE1 SLC37A2 PHF23 BID NOCT FAF1 CH25H CEBPE RGMB CHMP7 CYFIP2 P2RY1 CYP1B1 GAREM2 TNFSF9 DUSP6
